Source: Rummagene, which extracts columns of genes from supplementary tables. Genes are given as human symbols even where the study used another organism, and not in the table's order.

Genes (1650): A2M, AAAS, ABAT, ABCA12, ABCA4, ABCD2, ABHD2, ABR, ACACA, ACACB, ACADS, ACE, ACER1, ACIN1, ACKR2, ACTN3, ACVR1, ACVR1C, ACVRL1, ADAMTS18, ADAR, ADCY1, ADCY3, ADCY6, ADCYAP1, ADD3, ADGRA2, ADGRL1, ADGRV1, ADIPOQ, ADM, ADORA1, ADORA2A, ADORA2B, ADRA2B, ADRA2C, ADRB1, ADTRP, AFG3L2, AGER, AGRN, AGT, AGXT, AIF1, AIPL1, AK5, AK9, AKAP13, AKAP6, AKAP8L, AKIRIN1, AKIRIN2, AKR1C1, AKT1, AKT2, AKTIP, ALB, ALCAM, ALDH1A3, ALDH1L2, ALKBH7, ALOX12, AMELX, AMER3, AMN, AMPD3, ANAPC15, ANGPT2, ANGPT4, ANK2, ANK3, ANKRD13B, ANKRD53, ANKRD6, ANKRD9, ANO6, ANP32B, ANXA1, ANXA3, ANXA4, AOC1, AP2M1, AP2S1, AP3D1, APBB1, APCS, APOBEC1, APOBEC3F, APOBR, APOC1, APOC4, APOD, APOE, APP, APPL1, APPL2, AQP4, AR, ARAP1, ARC, AREG, ARF6, ARFGEF1, ARG1, ARHGAP21, ARHGAP33, ARHGAP44, ARHGEF10L, ARHGEF12, ARHGEF26, ARL2BP, ARL3, ARL6IP5, ARPC1A, ARRB2, ASB15, ASB9, ASPM, ATF2, ATF4, ATG7, ATOH1, ATP1A3, ATP1B1, ATP2A2, ATP2B4, ATP2C1, ATP5IF1, ATP5PF, ATP6AP1, ATP6V0E1, ATP6V1B1, ATP7B, ATR, AURKB, AURKC, AUTS2, AVP, AVPR1A, AZU1, B3GAT3, B4GALT5, BABAM1, BACE2, BAD, BAG6, BAHD1, BAIAP2, BAK1, BBS4, BCAN, BCAS3, BCL10, BCL2, BCL2A1, BCL2L12, BCL6, BDKRB1, BDNF, BHLHA15, BHLHE41, BHMT, BIRC2, BIRC3, BLOC1S3, BLOC1S6, BMAL1, BMP2, BMP2K, BMP4, BMPR1A, BMPR1B, BNIP3, BOK, BPNT2, BRAF, BRWD3, BTG2, BTG3, BTK, BUB3, C1QTNF12, C1QTNF2, C1QTNF4, C2CD4B, C9orf72, C9orf78, CACNA1A, CACNA1F, CACNB2, CACNG8, CACTIN, CALM1, CALM2, CAMK2A, CAMKMT, CAMSAP1, CANX, CAP2, CAPRIN2, CARD16, CARM1, CARMIL1, CARTPT, CASP1, CASP3, CASP8, CASTOR1, CAT, CATSPER2, CATSPERD, CAV1, CBFB, CBLB, CBLC, CCDC66, CCDC80, CCK, CCL1, CCL13, CCL19, CCL25, CCL3, CCL3L1, CCL5, CCL8, CCNB1, CCNF, CCR1, CCR2, CCR3, CCR4, CCR6, CCR9, CCT3, CD109, CD14, CD160, CD1D, CD247, CD27, CD2BP2, CD300A, CD36, CD40, CD44, CD47, CD74, CD86, CD99L2, CDC20, CDC42EP2, CDC6, CDK5RAP2, CDKL3, CDKN1C, CDKN2A, CDY1B, CEBPA, CEBPB, CEBPD, CEBPG, CELF6, CELSR2, CENPL, CENPS, CEP120, CEP20, CES1, CFAP157, CFAP74, CFL1, CFLAR, CFTR, CGAS, CHCHD4, CHD5, CHD7, CHEK1, CHGA, CHMP2A, CHMP5, CHN1, CHRNA10, CHRNA7, CHRNB2, CHRNB4, CHSY1, CHUK, CIB1, CIDEA, CITED1, CKB, CKS2, CLASP1, CLDN1, CLEC4G, CLEC5A, CLIC5, CLIP3, CLN3, CLP1, CNEP1R1, CNGB1, CNIH3, CNKSR3, CNOT4, CNR1, CNTD1, CNTN2, COBL, COL12A1, COL17A1, COL1A1, COL23A1, COL3A1, COL4A2, COMMD7, COPG2, COPS5, CORO1A, COX6A2, COX6C, CPA3, CPE, CPLX2, CPSF4, CPT1A, CPT2, CR1, CREB1, CREBBP, CRHR1, CRKL, CRMP1, CRYAB, CRYZL2P-SEC16B, CSF3, CSK, CSMD3, CSN2, CSNK1A1, CSNK2A2, CST2, CST9, CTC1, CTNNA1, CTNNA3, CTNNBIP1, CTPS1, CTR9, CTSH, CTSZ, CTTN, CTU2, CUBN, CUL4B, CUX1, CX3CL1, CX3CR1, CXCL12, CXCL17, CXCR2, CYB5D2, CYB5R3, CYBA, CYBB, CYFIP2, CYGB, CYP1A1, CYP27A1, CYP2E1, CYP3A4, CYP51A1, DACH1, DACT3, DAG1, DAGLA, DAXX, DAZL, DBNL, DCAKD, DCANP1, DCTN5, DCX, DDRGK1, DDX1, DDX21, DDX23, DDX5, DEAF1, DEF8, DEFA6, DEFB103A, DEFB104B, DEFB106B, DEFB118, DGKQ, DGKZ, DHODH, DHX33, DHX36, DKK1, DLG4, DLGAP5, DLX2, DLX5, DMP1, DMTN, DNAH9, DNAI4, DNAJA1, DNAJB4, DNAJB9, DNAJC15, DNAJC6, DNAJC7, DNASE1L2, DND1, DNM1, DNPH1, DOCK11, DOCK7, DPAGT1, DRAP1, DRD1, DRD3, DRD4, DRD5, DSCAM, DSCAML1, DSG2, DSP, DSPP, DUOX2, DUSP1, DUSP10, DUSP22, DUSP3, DUSP4, DUSP9, DVL3, DYNC1H1, DYNC1I2, DYNLL1, E2F1, E2F4, EAF2, ECM1, EDNRB, EEF2, EFNA1, EFNA5, EFNB2, EFR3B, EGF, EGFR, EGR3, EHD3, EIF2AK4, EIF2S1, EIF4E, EIF4EBP1, EIF4G1, EIF5A, ELOVL2, EMC10, EMD, EP300, EPAS1, EPHA1, EPHA2, EPHA3, EPHA4, EPRS1, EPS8, ERAL1, ERCC2, EREG, ERLIN2, ERN1, ERO1A, ERO1B, ESR1, ESR2, ESRP1, ESRRB, ETFB, ETFDH, EXO1, EXOSC3, EXOSC6, EYA1, EZR, F2R, F2RL1, F5, F7, FABP1, FADD, FAM107A, FAM168A, FAM9A, FAM9C, FANCD2, FAP, FAR1, FARSA, FAS, FBH1, FBN1, FBXO22, FBXO5, FCER1G, FCN1, FDX1, FEN1, FERMT3, FES, FEV, FFAR4, FGA, FGB, FGF14, FGF2, FGF21, FGF7, FGF8, FGF9, FGFR1, FGFR4, FGL2, FICD, FIGNL1, FITM2, FKBP1A, FKBP1B, FKTN, FLOT1, FLT3, FMN2, FMO2, FMOD, FMR1, FN1, FNTA, FOLR1, FOXA2, FOXC1, FOXG1, FOXH1, FOXO1, FOXO3, FOXO4, FOXP1, FOXP3, FPR2, FRMD6, FRS2, FRZB, FSTL4, FTO, FURIN, FUT3, FXYD4, FXYD6, FYB1, FYCO1, FZD10, FZD5, FZD8, G6PC1, G6PD, GABRA5, GABRB2, GABRD, GADD45A, GADD45G, GAK, GAL3ST3, GALNT12, GALR1, GAP43, GAPDH, GART, GAS6, GATA2, GATA3, GATA6, GBA1, GBGT1, GBX2, GCG, GCK, GCLC, GCNT2, GDF5, GDNF, GEM, GEN1, GFI1, GFPT1, GGA3, GGH, GGTLC3, GHRHR, GHRL, GHSR, GIGYF2, GIPC1, GJA4, GJA5, GK, GLI3, GLMN, GLRA1, GMEB1, GNAI1, GNAQ, GOLGA6A, GOT1, GP9, GPAT3, GPC3, GPER1, GPLD1, GPM6B, GPR15, GPR27, GPR55, GPR65, GPRC5B, GPX1, GRB2, GREM1, GRHL3, GRID2, GRIK5, GRIN2A, GRIN3B, GRK5, GRM5, GRM7, GRN, GRPEL1, GSK3A, GSK3B, GSTM2, GTF2H1, GTSE1, GZMA, H1-0, H2AX, H3-3B, H3C6, H4C15, HABP4, HACD3, HADHA, HADHB, HAND1, HAND2, HAS2, HASPIN, HAUS2, HAX1, HBE1, HBG1, HCK, HCN3, HCRTR2, HDAC1, HDAC2, HDAC4, HECW2, HELLS, HEMK2, HES1, HEXB, HEY2, HFE, HFM1, HGF, HHIP, HIBADH, HLA-DPB1, HLA-DQA2, HLA-DQB1, HMGB1, HMGB2, HNF1B, HNMT, HNRNPA0, HNRNPA1, HNRNPC, HNRNPD, HNRNPH1, HNRNPU, HOMER1, HORMAD2, HOXA2, HOXA9, HOXC5, HOXD13, HP, HPN, HPSE, HRG, HRH1, HRH3, HSD17B14, HSD17B4, HSF1, HSP90AB1, HSPA1A, HSPA5, HSPH1, HTD2, HTN3, HTR1B, HTR2B, HTR2C, HYAL1, ICAM1, ID1, IFIT5, IFNA10, IFNA14, IFNA2, IFNA4, IFNB1, IFNG, IFNL1, IFRD1, IFT140, IFT172, IFT20, IFT56, IGBP1, IGF1, IGF1R, IHH, IKBKB, IKBKE, IKZF3, IL11, IL12B, IL12RB1, IL18, IL1B, IL1RAP, IL1RN, IL2, IL20, IL21, IL23A, IL2RA, IL31RA, IL36B, IL36RN, IL6, IL6R, INHA, INO80, INPP5A, INPP5F, INPP5J, INS, INSIG2, INSR, IQGAP1, IQGAP2, IRAK2, IREB2, IRF4, IRF6, IRS2, ISL1, ITGA2, ITGA5, ITGAV, ITGB4, IWS1, JAG1, JAK2, JUN, JUP, KANK1, KANSL1, KARS1, KAT5, KCNA1, KCNA5, KCNAB1, KCNC2, KCNE1, KCNJ12, KCNJ2, KCNK2, KCNRG, KDM2A, KDM6A, KHDRBS1, KIF26B, KIF2C, KIF3B, KIF5B, KIT, KLF12, KLF4, KLF5, KLHDC3, KLHL21, KLK8, KLKB1, KLRK1, KMT2A, KNL1, KPNA5, KPTN, KRT15, KRT28, KRTAP23-1, KSR2, KYNU, LAG3, LAMA2, LAMB2, LAMP1, LAMP2, LAMTOR2, LAT2, LCK, LCT, LDLR, LDOC1, LEP, LGALS1, LGALS3, LGALS9, LGR4, LHB, LHX1, LHX8, LIG4, LILRA3, LILRB1, LIMCH1, LIME1, LIN9, LIPF, LIPG, LIX1L, LMOD2, LPAR1, LPAR3, LPAR4, LRP2, LRP6, LRRC10, LRRC8B, LRRC8E, LRRK2, LSM10, LYN, LZTS1, MAD2L1, MAD2L2, MAFG, MAGEC2, MAGI2, MAIP1, MALT1, MAOA, MAP1A, MAP1S, MAP2K5, MAP2K7, MAP3K13, MAP3K2, MAP4K1, MAP4K2, MAPK1, MAPK14, MAPK15, MAPK3, MAPK7, MAPRE1, MAPT, MARVELD3, MAS1, MAVS, MBNL3, MC1R, MCCC1, MCOLN1, MDFI, MDFIC, MDK, MDM2, MDM4, MDN1, ME1, MECP2, MED1, MEN1, METTL21C, METTL3, MFF, MGAT5, MGAT5B, MICB, MICU1, MIF, MIF4GD, MIS18A, MLC1, MLH1, MLLT11, MLST8, MMAA, MMD2, MMP14, MMP16, MMP19, MNDA, MOAP1, MOGS, MPC2, MPP1, MRAP2, MRE11, MREG, MRPL27, MRPL44, MRPL54, MRPS12, MRPS7, MSH3, MSH6, MST1, MSX1, MT-ND5, MT-ND6, MT1X, MT3, MTBP, MTERF4, MTFMT, MTHFD1, MTHFR, MTOR, MTPN, MUC4, MUSK, MVK, MX1, MYADM, MYBPC2, MYF5, MYH6, MYH7, MYL6B, MYNN, MYO15A, MYO5A, MYO7A, MYOCD, MYOF, MYOG, MYOM3, NAA50, NAAA, NAB1, NAGS, NANOS2, NAXE, NBL1, NBN, NCK1, NCK2, NCKAP1L, NCOR2, NCR1, NDC1, NDUFA6, NDUFAF7, NDUFB5, NDUFS8, NEDD4L, NEDD9, NEK2, NELFB, NEUROD1, NF1, NFIB, NFKB1, NGDN, NGEF, NGF, NHERF1, NKX2-3, NKX2-5, NKX3-1, NLGN1, NLRP2B, NLRP3, NLRP6, NLRP7, NMD3, NME5, NMI, NMS, NOD2, NOP53, NOS3, NOTCH1, NOTCH2, NOX1, NPC2, NPHP4, NPM2, NPNT, NPPA, NPRL2, NPS, NPY, NPY2R, NPY5R, NQO1, NQO2, NR0B1, NR1D1, NR1H2, NR5A2, NR6A1, NRAP, NRK, NRN1L, NRP2, NSDHL, NSF, NSMCE2, NSMF, NTF3, NTHL1, NTMT1, NTRK2, NTRK3, NTSR1, NUCB1, NUP133, NUP155, NUP160, NUP35, NUP58, NUP62, NUP98, OASL, OAT, ODC1, ONECUT1, OPA1, OPRL1, OR10J1, OR10Z1, OR14L1, OR2D3, OR7G1, OS9, OSBPL1A, OSBPL8, OVOL2, OXT, OXTR, P2RX1, P2RY1, P2RY4, P2RY6, P4HB, PABPC1, PAFAH1B1, PAK3, PAK4, PARD6A, PARG, PARK7, PARN, PARP1, PARS2, PARVA, PAX2, PAX4, PBX1, PBX3, PCBP4, PCDH15, PCDHB1, PCK1, PCSK6, PCSK9, PCYT1B, PDE4D, PDE5A, PDGFA, PDGFB, PDGFRB, PDHA1, PDLIM5, PDPN, PDSS1, PDX1, PEF1, PER2, PFKM, PGF, PGLYRP2, PGLYRP3, PGM1, PHB2, PHLDB1, PHPT1, PI4KA, PIAS2, PIAS3, PIAS4, PIGN, PIGX, PIK3C2A, PIK3CA, PIK3IP1, PIK3R1, PIK3R6, PIM2, PINK1, PIWIL4, PKD1, PKD2, PKHD1, PLA2G10, PLA2G1B, PLA2G6, PLA2R1, PLAUR, PLCB1, PLCD3, PLCG2, PLEK, PLEKHH2, PLEKHO1, PLIN5, PLK2, PLXNA1, PLXNA3, PM20D1, PNKP, PNLIP, PNPLA1, PNPLA6, PNPLA8, POLR2C, POLR2D, POLR2F, POLR2J, POLR2K, POLR3C, POLR3G, POMC, PON1, POR, POU3F3, PPARA, PPARD, PPARG, PPARGC1B, PPIA, PPIG, PPM1A, PPM1N, PPME1, PPP1CB, PPP1R15A, PPP1R2C, PPP3CA, PPP3CB, PRDM16, PRDM7, PRKACA, PRKAG1, PRKCG, PRKD1, PRKDC, PRKN, PRMT1, PRMT5, PROM1, PROX1, PRR4, PRRT2, PRUNE1, PSAP, PSEN1, PSMA3, PSMA8, PSMB11, PSMB7, PSMC1, PSMC3, PSMC4, PSMC6, PSMD1, PSMD11, PSMD2, PSMD3, PSMD8, PSME1, PSME4, PSMF1, PTAFR, PTCD3, PTEN, PTGER2, PTGIS, PTGS2, PTH, PTH1R, PTK2B, PTPN1, PTPN11, PTPN6, PTPN9, PTPRF, PTPRO, PYCR1, RAB10, RAB11FIP1, RAB13, RAB1A, RAB31, RAB35, RAB3C, RAB6C, RAB7B, RABL2B, RAC1, RACGAP1, RACK1, RAET1L, RAI1, RANBP2, RAP1A, RAPGEF2, RASGRF1, RBBP5, RBFOX2, RBM14, RBM24, RBPJ, RBPMS2, RC3H1, RC3H2, RCC2, RCHY1, RDH13, REC8, RELA, RELN, RER1, RETREG3, RETSAT, RGCC, RGN, RHEB, RHOA, RHOC, RIC3, RIGI, RIMS1, RIPK2, RIPK3, RIPPLY2, RMI2, RNF103, RNF183, RNF19B, RNF208, RNF217, RNF38, RNF41, RNPS1, ROBO1, ROPN1, ROR2, RP1, RPA1, RPA4, RPL12, RPL17, RPL22, RPL26, RPL30, RPL41, RPL8, RPS28, RPS6KA4, RPS6KB1, RRP8, RSPO2, RTEL1, RTKN2, RTN4R, RUFY3, RUNX1, RUVBL1, RYK, RYR1, RYR2, SAMD9, SAMTOR, SASH1, SASH3, SCAP, SCARB1, SCFD1, SCGB3A1, SCN1A, SCN1B, SCN2B, SCNN1A, SCNN1G, SCP2, SCRIB, SDC1, SDC4, SDHAF2, SDR16C5, SEC16A, SEC23B, SEC24B, SEC31B, SELENOS, SEMA3A, SEMA3F, SEMA4B, SEMA4C, SEMA6B, SEMA6C, SEMG1, SENP5, SERP1, SESN3, SETD2, SETMAR, SFN, SFRP2, SFRP5, SFTPD, SH2B2, SH3GLB1, SH3PXD2A, SH3PXD2B, SH3RF1, SHFL, SHH, SHISA2, SHISA7, SHMT2, SHOX2, SHTN1, SIAH3, SIN3A, SIRPA, SIRPB1, SIRT1, SIRT2, SIRT4, SIX1, SIX2, SKA2, SKP1, SLBP, SLC11A1, SLC12A9, SLC1A2, SLC1A3, SLC24A2, SLC25A37, SLC26A7, SLC28A3, SLC29A1, SLC2A4, SLC32A1, SLC35B2, SLC36A2, SLC38A1, SLC39A10, SLC39A12, SLC45A1, SLC6A17, SMAD2, SMAD4, SMARCA5, SMG1, SMG6, SMO, SMPD3, SMYD1, SNAI1, SNAI2, SNCA, SND1, SNRPF, SNX9, SOCS1, SOD1, SORBS1, SORD, SOST, SOX11, SOX15, SOX30, SOX4, SOX8, SOX9, SP8, SPAST, SPDL1, SPEG, SPESP1, SPIN1, SPO11, SPOUT1, SPPL2A, SPPL3, SPTB, SRC, SRI, SRSF1, SRSF4, SRSF5, ST3GAL5, STAG2, STAR, STAT3, STAT5B, STC1, STEAP3, STK24, STK25, STK39, STOM, STOML2, STRA8, STRC, STX19, STX4, STX5, SUB1, SUGT1, SULT1A1, SULT1E1, SUPT3H, SUPT6H, SVIL, SYCE1, SYF2, SYNE1, SYNPO, SYT13, SYT5, SYT6, SYT9, TAC4, TACR3, TACSTD2, TAF1C, TAF5, TAOK1, TARBP2, TARDBP, TAX1BP1, TBC1D14, TBC1D16, TBC1D3E, TBC1D5, TBPL1, TBX2, TBX20, TBX21, TBX3, TBX5, TCF21, TCP1, TDRD1, TEKT5, TERT, TET1, TET3, TEX261, TFRC, TGFA, TGFB1, TGFBR2, TGFBRAP1, TGM3, TH, THOC1, THRB, THUMPD3, TIRAP, TLN1, TLR3, TLR7, TLR9, TLX3, TMCC2, TMED9, TMEM131L, TMEM198, TMEM231, TMEM38B, TMOD1, TMOD2, TMOD4, TNFRSF11A, TNFRSF21, TNFSF10, TNIP1, TNIP2, TNNC1, TNP1, TNRC6A, TOB2, TOPBP1, TP63, TPPP2, TPR, TRAF2, TRAF6, TRAPPC4, TREM2, TREX1, TRH, TRIAP1, TRIB2, TRIM13, TRIM16, TRIM31, TRIM39, TRIM63, TRIM71, TRIM9, TRIOBP, TRMT1, TRPS1, TSC1, TSPYL5, TTBK1, TTC39B, TTN, TTR, TULP1, TWIST1, TWSG1, TXK, TXNRD3, TYROBP, TYW5, U2AF1L4, UBAP2L, UBASH3B, UBD, UBE2D3, UBE2G2, UBE2J2, UBE2K, UBE2Q2, UBE2V2, UBQLN2, UCHL1, UCK2, UGT1A1, UNC119, UNG, UPP2, UQCRQ, USP16, USP17L2, USP33, USP46, UTP4, UTRN, VAMP3, VAMP7, VAMP8, VAPB, VAV1, VAV3, VEGFA, VMA22, VPS13D, VPS29, VPS33A, VPS52, VRK3, VSIG4, VTN, WARS2, WASHC2C, WASL, WDR36, WDR43, WDR45, WDR5, WDR75, WDR77, WDR81, WFIKKN1, WHAMM, WNK1, WNT1, WNT10B, WNT3, WNT4, WNT5A, WNT7B, WWP1, XKR4, XKR8, XRN2, YAP1, YBX3, YME1L1, YWHAH, ZAP70, ZBTB46, ZC3H12A, ZFYVE28, ZIC3, ZMIZ1, ZMPSTE24, ZNF205, ZNF268, ZNF385A, ZNF488, ZNF830, ZNRF2, ZP3, ZPBP2, ZW10
Column: bt-30-1-98-supple2.xlsx-GO_BP-Unnamed_55

Genes (1642): A2ML1, AAK1, ABCA4, ABCB10, ABCG1, ABCG5, ABHD17B, ABHD3, ACACB, ACADS, ACAT1, ACER3, ACKR3, ACOT2, ACOX1, ACSL6, ACTL6B, ACVR1C, ADAM2, ADAMTS9, ADARB1, ADCY5, ADCY9, ADD1, ADGRB1, ADGRF5, ADH1C, ADIPOQ, ADM, ADNP, ADORA1, ADORA2A, ADORA2B, ADRA1A, ADRA2A, ADRA2C, ADRB1, AGAP2, AGO2, AGR2, AGRN, AGT, AGTR2, AGXT2, AHI1, AIF1, AK8, AKAP13, AKAP8L, AKIP1, AKIRIN1, AKT1, ALAD, ALB, ALDH18A1, ALG8, AMD1, AMER1, AMER2, AMFR, ANG, ANGEL2, ANGPT1, ANK2, ANK3, ANO9, ANXA1, ANXA2, ANXA3, ANXA7, ANXA8, AOC1, AP2B1, AP3M1, AP3M2, AP3S1, APBB2, APC, APLF, APLNR, APOA1, APOA4, APOBEC1, APOC2, APOE, APOM, APPL1, APPL2, AQP1, AQP7, AR, ARAP1, AREG, ARF1, ARFGEF1, ARG1, ARHGAP33, ARHGAP42, ARHGAP44, ARHGEF10L, ARHGEF18, ARL6IP5, ARRB2, ASAH2, ASB14, ASCL1, ASCL2, ASMT, ASPH, ATF2, ATF3, ATF5, ATG16L1, ATM, ATOH1, ATOH7, ATP12A, ATP1A1, ATP1B2, ATP2A2, ATP5F1A, ATP5IF1, ATP5PO, ATP6V1B2, ATP6V1D, ATP6V1E2, ATP7A, ATP8A2, ATRX, ATXN1, AURKB, AUTS2, AVPR1A, AVPR1B, B3GNT5, B3GNT6, B4GALT1, BAD, BAG3, BAG5, BAIAP3, BAMBI, BBS4, BCAN, BCL2, BDKRB2, BEND3, BEX3, BIRC2, BIRC3, BLM, BLOC1S1, BMAL1, BMP10, BMP2, BMP4, BMP6, BMPR1A, BMPR2, BNIP3L, BPGM, BPI, BRAF, BRCA1, BRD7, BRIP1, BRSK1, BSG, BTLA, BTN2A2, C1D, C1GALT1C1, C1QBP, C1QL4, C1QTNF3, C1QTNF4, C2CD4B, CA2, CAB39, CACNA1B, CACNA1F, CACNA1G, CACNB3, CACNG7, CACNG8, CADM1, CALM1, CALM2, CALM3, CALR, CALR3, CAMK1D, CAMKK2, CAMKMT, CAND1, CAP1, CAPN10, CARD10, CARD11, CARD16, CARD8, CARM1, CARMIL1, CASR, CATSPER1, CATSPERD, CATSPERZ, CAV1, CBFB, CBL, CBR4, CBY1, CCDC22, CCDC40, CCDC78, CCDC93, CCK, CCL11, CCL19, CCL2, CCL21, CCL3, CCL4, CCN3, CCND1, CCNK, CCR1, CCR4, CCR5, CCR7, CD109, CD151, CD2, CD248, CD28, CD2AP, CD300A, CD36, CD38, CD3E, CD4, CD40LG, CD55, CD74, CD83, CD9, CDC20, CDC34, CDC42, CDC42EP1, CDC42EP4, CDC50B, CDK10, CDK5R1, CDK5RAP2, CDK7, CDKL5, CDKN2A, CDKN2B, CDKN2D, CDO1, CDON, CDS2, CEACAM8, CEBPB, CEBPE, CELF1, CELF5, CEMIP, CEND1, CENPL, CENPS, CENPW, CEP112, CFAP43, CFHR4, CFL2, CFLAR, CGA, CHCHD10, CHCHD3, CHEK1, CHEK2, CHGA, CHI3L1, CHMP2A, CHMP3, CHMP4A, CHMP4C, CHODL, CHRNA3, CHRNA4, CHRNA7, CHRNB2, CIB1, CIB2, CILP2, CIT, CITED1, CKAP2, CKS2, CLDN18, CLDN19, CLEC16A, CLEC4M, CLK1, CLNS1A, CLOCK, CLPX, CLSTN2, CLTA, CLU, CMA1, CMKLR1, CNIH3, CNOT6, CNR1, CNTFR, COL19A1, COL1A1, COL3A1, COL4A2, COL4A3, COL6A3, COMP, COPS6, COX7A1, CPB2, CPLX1, CPNE1, CPNE5, CPT1A, CR1, CR2, CRABP2, CREB1, CREBBP, CREM, CRIP1, CROT, CRTC1, CRY1, CRYAB, CSF1, CSF3R, CSK, CSNK1D, CSPG4, CST3, CTBS, CTCFL, CTDSPL2, CTNNB1, CTSC, CTSK, CUL3, CX3CL1, CX3CR1, CXCL1, CXCL6, CXCL9, CXCR3, CYBA, CYBB, CYC1, CYGB, CYP1A1, CYP1A2, CYP1B1, CYP27B1, CYP2F1, CYP3A5, CYP4F2, DAB2, DACT1, DAG1, DBN1, DCDC1, DCLRE1A, DCLRE1C, DCN, DCPS, DCUN1D3, DDIAS, DDIT3, DDO, DDX11, DDX17, DDX20, DDX25, DDX3X, DEF8, DEFA1B, DEFB1, DEFB104B, DEFB106B, DEFB109B, DEFB114, DERL2, DGKB, DGKE, DHDH, DHFR, DHODH, DHRS7C, DHX30, DHX9, DKC1, DKK1, DLAT, DLG1, DLX5, DMAC2L, DMRT1, DNAAF1, DNAJA2, DNAJB14, DNAJC28, DNAJC3, DNASE1L3, DNM2, DNM3, DNMT1, DNMT3A, DOCK10, DOCK8, DONSON, DOP1B, DPP4, DPY19L3, DRAM2, DRAXIN, DRC2, DRD2, DRD4, DRD5, DSP, DSTYK, DUSP1, DUSP4, DUSP5, DVL1, DVL2, DYNC1H1, DYNC1I1, DYNC1LI2, DYRK1A, E2F6, E2F8, ECH1, ECM1, ECT2, EDAR, EEF1A1, EEF2, EFCAB7, EFNA1, EFNA5, EFNB1, EFNB3, EFR3A, EGFR, EGLN2, EGR1, EIF2AK2, EIF2D, EIF6, ELANE, ELAPOR1, ELAVL1, ELN, EME2, EML2, ENHO, ENTR1, ENY2, EPB41, EPB41L5, EPC1, EPC2, EPHA2, EPHA3, EPHA4, EPHA5, EPHX2, EPM2A, EPO, EPS15, EPS8, ERCC8, EREG, ERLIN2, ERN2, ESPL1, ESR1, ESR2, ESRP1, ESRRA, ETFDH, ETV5, EVI2B, EXOC5, EYA1, EYA2, EZH2, F12, F7, F9, FADD, FAM162A, FAM20A, FAM9B, FANCC, FANCG, FANCM, FARS2, FASLG, FAT1, FBLL1, FBN1, FBXW7, FCER1G, FCER2, FCGR2B, FCN2, FCRL3, FDXR, FECH, FER, FERMT2, FEZF2, FFAR2, FGA, FGB, FGD1, FGD3, FGF1, FGF10, FGF13, FGF20, FGF23, FGF3, FGF8, FGFBP1, FGFR2, FGG, FGR, FHIT, FHL1, FIGNL1, FIS1, FITM2, FKBP15, FKBP1A, FKBP1B, FLCN, FLNA, FLOT2, FLT3, FLVCR1, FMR1, FN1, FNIP1, FNTA, FOLR1, FOLR2, FOS, FOXA2, FOXD1, FOXH1, FOXO3, FOXP1, FOXP3, FOXRED1, FXYD1, FXYD5, FYB2, FYN, FZD10, FZD5, FZD7, G0S2, G6PD, GABARAPL2, GABRB2, GABRB3, GABRE, GAL, GAL3ST3, GAP43, GAPDH, GATA1, GATA2, GATA3, GATA4, GATA5, GBA1, GCDH, GCG, GCGR, GCKR, GCLC, GCLM, GDAP1, GDF2, GDPD3, GDPGP1, GET3, GGA3, GGT1, GH1, GHSR, GIGYF2, GINS1, GIP, GJA5, GJB6, GJC2, GK2, GLE1, GLMN, GLRA2, GNAS, GNG2, GNMT, GNRH1, GOLGA7, GPER1, GPLD1, GPNMB, GPR149, GPR183, GPR35, GPR37, GPR37L1, GPRC5A, GPS1, GPX1, GRB2, GREM1, GRHL2, GRIA1, GRIK5, GRIN1, GRIN2D, GRIPAP1, GRK6, GRM6, GRN, GRPEL2, GSK3B, GSN, GSTA4, GSTM2, GSTM3, GTF2F1, GTF2H2, GTPBP4, GUCA1A, H1-2, H1-7, H3C11, HADHB, HAND2, HBEGF, HBG1, HBG2, HDAC2, HDAC7, HDGF, HES1, HES5, HEXB, HEXIM1, HFE, HGF, HGS, HIF1A, HIPK1, HIPK2, HLA-DQB1, HLA-DQB2, HLA-E, HMGA1, HMGB1, HMOX1, HNF4A, HNRNPA2B1, HNRNPK, HOOK3, HORMAD1, HOXA1, HOXA10, HOXA3, HOXC6, HPCA, HPN, HPS4, HPX, HRAS, HRC, HRG, HRH1, HRH2, HS6ST2, HSD17B7, HSF1, HSF2BP, HSP90AA1, HSPA1A, HSPA1B, HSPA1L, HSPA4L, HSPA6, HSPD1, HSPG2, HTN1, HTR1D, HTT, IBSP, ICAM1, IDE, IDH2, IFI16, IFIH1, IFITM2, IFNA13, IFNA16, IFNA5, IFNB1, IFNG, IFT27, IFT74, IGF1, IGF1R, IGF2, IGFBP3, IHH, IHO1, IKBKG, IL10, IL12A, IL12RB1, IL15, IL18, IL1B, IL1RN, IL2, IL23A, IL23R, IL24, IL27, IL33, IL37, IL4, IL6, IMPACT, INAVA, INHBA, INHBE, INO80, INPP5B, INPP5F, INPP5J, INSIG1, INSRR, IPO7, IRAK1, IRAK4, IRF2BP2, IRF5, IRF9, IRS1, ISL1, ITGA3, ITGAM, ITGB1, ITK, ITPK1, IVNS1ABP, JAG1, JAG2, JAK2, JMJD6, JMY, JSRP1, JTB, JUP, KANK2, KANK4, KANSL1L, KARS1, KAT2B, KCNB1, KCNE1, KCNH1, KCNJ12, KCNJ14, KCNMB4, KCNU1, KDF1, KDM1A, KDM5B, KDR, KIF11, KIF2A, KIF3A, KIF4A, KISS1, KLF15, KLF5, KLF8, KLF9, KLHL12, KMT2B, KRI1, KRT16, KRT28, KRT36, KRTAP6-1, KXD1, LACRT, LAMA3, LAMP1, LAMP2, LAMTOR5, LARS1, LATS1, LATS2, LBP, LCA5L, LCE4A, LCK, LDB3, LDLR, LDOC1, LEP, LEPROT, LETM1, LGALS3BP, LGALS9, LGR4, LHX1, LIF, LILRA2, LILRA5, LILRB1, LIPF, LMNA, LMO1, LMOD2, LMX1A, LOC102724197, LONP2, LOX, LPAR1, LPAR3, LRP1, LRP5, LRRC15, LRRK2, LRRTM2, LTA, LTV1, LUM, LY6G6D, LY86, LY9, MACF1, MAD2L2, MAEA, MAFF, MAGI2, MALT1, MAOB, MAP1B, MAP2, MAP2K1, MAP2K7, MAP3K10, MAP3K5, MAPK1, MAPK11, MAPK3, MAPK7, MAPRE3, MAVS, MBD1, MBTPS1, MBTPS2, MC3R, MCM2, MCRIP1, MDM2, MECP2, MED1, MED28, MEF2C, MEFV, MEGF8, MEI1, MEN1, MEPCE, MESD, MESP1, MFAP4, MFN2, MGAT4B, MGMT, MIA3, MICB, MID2, MIEF2, MIF, MILR1, MIMS2, MKKS, MKLN1, MLH1, MLKL, MLLT6, MLYCD, MMP14, MMP8, MMP9, MOCS1, MOGAT2, MORC1, MOV10L1, MRE11, MRNIP, MRPL17, MRPL20, MRPL35, MRPS11, MSH6, MST1, MSTN, MSX1, MT-ND6, MT2A, MTBP, MTCL1, MTCP1, MTDH, MTERF4, MTF2, MTHFD1L, MTHFR, MTHFS, MTIF2, MTLN, MTMR1, MTOR, MTPN, MTR, MUC5AC, MUL1, MYADM, MYBPC3, MYC, MYCN, MYH7, MYL11, MYL2, MYLIP, MYO1D, MYO7A, MYOC, MYOCD, MZT1, N4BP2L2, NAB2, NACC2, NAXE, NBN, NCKAP1L, NCOA4, NDC1, NDEL1, NDN, NDRG2, NDST1, NDST4, NDUFA13, NDUFA7, NDUFB6, NDUFV2, NEFL, NETO2, NEURL1, NEUROD6, NF1, NFE2L1, NFE2L2, NFIA, NFKB1, NFKB2, NFKBIA, NIBAN2, NKX2-1, NKX2-5, NKX2-6, NKX2-8, NKX3-2, NKX6-1, NLE1, NLGN3, NLRC3, NLRP3, NME2, NMUR1, NODAL, NOG, NOS1AP, NOTCH1, NOX4, NPPA, NPPB, NPY1R, NPY2R, NR1H4, NR5A1, NRARP, NRG1, NRP1, NRXN1, NSD2, NSL1, NSMF, NTRK1, NTRK3, NTSR1, NUB1, NUDT21, NUMA1, NUMB, NUP133, NUP160, NUP188, NUP42, NUP50, NUP58, NUP62, NUP93, NXNL1, OAS2, OAT, OGDH, OGG1, OLFM1, OLFM4, OPA1, OPHN1, OPN1MW2, OPN1SW, OPRD1, OPRK1, OR1M1, OR2B11, OR2D2, OR6K6, ORMDL1, OSBPL6, OSBPL9, OSR1, OTOL1, P2RX1, P2RX2, P2RX4, P2RY1, P2RY4, P2RY6, P3H4, PACSIN2, PAFAH1B1, PAIP1, PAK2, PAK3, PARD6A, PARK7, PARP1, PAX1, PAX2, PAX6, PBLD, PCK1, PCSK9, PDCD4, PDE12, PDGFB, PDGFRA, PDGFRB, PDHA2, PDK2, PDLIM5, PDX1, PECAM1, PECR, PEX19, PF4, PFKFB1, PFN2, PGAP1, PGLYRP2, PGLYRP3, PGP, PGRMC1, PHKA1, PHPT1, PI4KB, PIAS4, PIBF1, PICALM, PICK1, PIGT, PIK3CA, PIK3R1, PIK3R4, PIN1, PINK1, PIP5K1C, PKD2, PKM, PLA2G15, PLA2G2D, PLA2G2E, PLA2G2F, PLA2G7, PLAGL1, PLCL1, PLCL2, PLD6, PLG, PLK1, PLK2, PLK5, PLS1, PLSCR1, PLXNA3, PLXNB2, PLXND1, PML, PNPLA4, POC1A, POFUT1, POFUT2, POGLUT1, POLG2, POLR1C, POLR2D, POLR2G, POLR2K, POLR2L, POLR3C, POMT1, POR, POSTN, POTEI, PPARD, PPARG, PPARGC1B, PPBP, PPIB, PPP1CA, PPP1CC, PPP1R13L, PPP1R14B, PPP1R14C, PPP1R3C, PPP1R3G, PPP1R9A, PPP2CA, PPP2R1A, PPP3CA, PPP6C, PRDM7, PRDX3, PRDX4, PRELID1, PRICKLE1, PRKAA1, PRKACA, PRKACB, PRKAG2, PRKCA, PRKCD, PRKCG, PRKCQ, PRKCZ, PRKN, PRMT5, PROX1, PRXL2B, PSAP, PSMA4, PSMB8, PSMC2, PSMC4, PSMD1, PSMD12, PSMD2, PSMD3, PSMD4, PSMD9, PSME2, PSME3, PSTK, PTCD1, PTEN, PTF1A, PTGDR, PTGIS, PTGS2, PTH, PTK2B, PTN, PTPN11, PTPN2, PTPN3, PTPN6, PTPRE, PTPRS, PTTG2, PTX3, PYCARD, PYGB, PYGO2, RAB1A, RAB27A, RAB34, RAB38, RAB39A, RAB39B, RAB3GAP1, RAB41, RABL2A, RAC1, RAD21, RAD51, RAG1, RALBP1, RAP1B, RAP2B, RAP2C, RAPGEF2, RAPGEF3, RARA, RASSF1, RB1, RBM11, RBM14, RBM15, RBM19, RBM4, RCC1, RCC2, RDH10, RDH13, RELA, RET, RFFL, RFTN1, RGCC, RGS2, RHOC, RHOG, RIC1, RIGI, RIMS4, RINL, RIPK2, RIPOR2, RND3, RNF139, RNF14, RNF152, ROBO1, ROCK1, RPA2, RPE65, RPGRIP1L, RPL18, RPL23A, RPL27A, RPL36A, RPL39L, RPL9, RPS27L, RPS3, RPS7, RRS1, RSPO2, RTN4, RUFY3, RUNX3, RUVBL1, RWDD3, RYR2, RYR3, S100A1, S100A8, S1PR4, SAMD5, SASH3, SBDS, SBNO2, SCARB1, SCARF1, SCD5, SCN1B, SCN2A, SCN4B, SCN8A, SCNN1B, SCRIB, SDF2L1, SEC23A, SEC24A, SEH1L, SEMA3C, SEMA3D, SEMA3E, SEMA4A, SEMA4F, SEMA6B, SENP6, SEPHS2, SEPSECS, SERPINB4, SERPINE1, SERPINF2, SESN3, SETD1A, SETD2, SFRP1, SH3RF1, SHANK1, SHANK2, SHH, SHISA9, SIK1, SIPA1L1, SIRPA, SIRT1, SIX2, SIX4, SKIC8, SLC17A1, SLC17A7, SLC17A8, SLC1A3, SLC1A5, SLC22A12, SLC24A2, SLC24A5, SLC25A18, SLC25A25, SLC25A4, SLC26A2, SLC26A8, SLC27A1, SLC32A1, SLC35A1, SLC38A3, SLC39A10, SLC39A13, SLC4A10, SLC4A7, SLC51B, SLC5A8, SLC6A19, SLC6A3, SLC7A11, SLC7A13, SLC9A1, SLCO1B1, SLF2, SLFN13, SLIT2, SLIT3, SLITRK1, SLITRK6, SMAD2, SMAD3, SMARCB1, SMCR8, SMG6, SNAI1, SNAI2, SNAP25, SNAP91, SNRPG, SNW1, SNX3, SNX33, SNX4, SOCS1, SOD1, SOS1, SOX1, SOX10, SOX11, SOX17, SOX30, SOX4, SOX6, SP100, SPARC, SPART, SPDYA, SPINT3, SPRR4, SPTBN1, SRC, SREBF1, SRF, SRR, SRSF2, SRSF5, SRSF8, ST6GALNAC4, STAP1, STARD3, STAT3, STAT6, STIL, STK11IP, STK38, STK39, STMN1, STMN2, STOX1, STX1A, STX1B, STX2, STX4, STX7, STX8, STXBP1, STXBP3, STXBP4, SUFU, SULT1A2, SULT1A3, SULT1C4, SULT4A1, SUN1, SVIL, SWAP70, SYK, SYNPO2L, SYT11, SYVN1, TADA3, TAF1B, TAF6, TAF6L, TARS3, TBC1D25, TBC1D3E, TBC1D3I, TBC1D8, TBCD, TBK1, TBR1, TBX3, TBX5, TBXA2R, TBXT, TCAP, TCF23, TCF7L2, TENT2, TEP1, TEX14, TEX15, TEX19, TFAP4, TFRC, TG, TGFA, TGFB1, TGFB2, TH, THADA, THBS1, THUMPD1, THY1, TIAM1, TICAM2, TIPARP, TIRAP, TLK2, TLR1, TLR2, TLR4, TLR8, TLR9, TMC1, TMED10, TMEM14A, TMEM178A, TMEM38B, TMEM67, TMOD3, TMSB10, TMSB4X, TMUB2, TNF, TNFRSF10B, TNFRSF14, TNFRSF19, TNFSF14, TNFSF4, TNIK, TNIP1, TNKS2, TNNI1, TNP2, TNPO1, TNPO2, TOB2, TONSL, TOPBP1, TOPORS, TOR1A, TP53, TPH1, TPR, TPX2, TRA2B, TRAF6, TRAPPC2L, TREX1, TRIB3, TRIM16, TRIM32, TRIM38, TRIM46, TRIM54, TRIM59, TRMT5, TRNT1, TRPC1, TRPM4, TRPV4, TSC2, TSPAN13, TSPO, TTK, TTYH1, TUBB4A, TUBB8, TUBG2, TUBGCP3, TWF1, TWF2, TXLNG, TXNDC16, TXNL4A, U2AF1L4, UBA52, UBASH3B, UBE2A, UBE2B, UBE2I, UBE2L3, UBE2O, UBL4A, UBOX5, UBQLN1, UBR3, UBR5, UCKL1, UCN, UGGT1, UIMC1, ULBP3, UNC13A, UNC13C, UNC5CL, UPP1, UQCR10, USP17L2, UTP15, UTS2B, UTY, VAPA, VASN, VAV3, VCP, VEGFA, VEZF1, VIRMA, VPS72, VWA1, WAS, WDR19, WDR6, WDR62, WDTC1, WFS1, WIPI2, WNT1, WNT10B, WNT2, WNT3A, WNT5A, WNT6, WWP2, XBP1, XCL1, XK, XRCC5, YAP1, YBX3, YPEL3, YWHAE, YWHAH, YWHAQ, YWHAZ, ZBTB20, ZBTB7B, ZC3H12A, ZC3H8, ZDHHC20, ZEB1, ZFAND2B, ZFAND5, ZFP36L1, ZMYND11, ZNF268, ZNF277, ZNF281, ZNF365, ZNF540, ZNF593, ZNF653, ZNF675, ZSWIM8, ZW10
Column: bt-30-1-98-supple2.xlsx-GO_BP-Unnamed_56

Paper: PMC8724844 (part 31 of 138)
